Paper: PMC6429826 (part 1 of 2)
Gene lists read by software from the paper's tables and supplementary files (Rummagene). Names were converted to human gene symbols, whatever the organism studied; row order is not kept.

Column: 13148_2019_649_MOESM9_ESM.xlsx-hypo_MLID_BWS1-Gena_Nam
Caption: the Additional file 7: Table S6, Additional file 8: Table S7, and Additional file **9**  Table S8. Significant hypomethylated DMPs overlapped with COST regions. BWS patients that did not display aberrant methylation in imprinted COST regions are not included in this table. (XLSX 98 kb)
Genes (6): NNAT, MEST, RB1, DIRAS3, L3MBTL1, MAGEL2

Column: 13148_2019_649_MOESM9_ESM.xlsx-hypo_MLID_BWS2-Gena_Nam
Genes (7): SNU13, GET1, IGF1R, FANCC, ERLIN2, DIRAS3, FAM50B

Column: 13148_2019_649_MOESM9_ESM.xlsx-hypo_MLID_BWS3-Gena_Nam
Genes (7): SNU13, FANCC, IGF1R, MCTS2, DIRAS3, FAM50B, GET1

Column: 13148_2019_649_MOESM9_ESM.xlsx-hypo_MLID_BWS4-Gena_Nam
Genes (5): PEG10, MEST, IGF1R, WDR27, GET1

Column: 13148_2019_649_MOESM9_ESM.xlsx-hypo_MLID_BWS5-Gena_Nam
Genes (13): FANCC, INPP5F, ERLIN2, MAGEL2, DIRAS3, NDN, GET1, HTR5A, FAM50B, IGF1R, MCTS2, SNU13, GRB10

Column: 13148_2019_Article_649.nxml--Unnamed_0
Caption: patients with known epimutations. Significant DMPs were seen in all known aberrantly methylated regions (KCNQ**1**)  Imprinted loci in MLID BWS patients detected by HumanMethylation450 array (Illumina)HypomethylatedKCNQ1OT1DIRAS3DIRAS3_Ex2GNAS-AS1GNAS-XLWRBIGF1RFAM50BFANCCGNAS-A/BNHP2L1MESTERLIN2MAGEL2MCTS2PPPIELGRB10PEG10RB1NDNSNRPN_5′DMR4SNRPN_variant4SNRPN/SNURFL3MBTL1HypermethylatedZDBF2GNAS-NESP
Genes (16): FANCC, L3MBTL1, MAGEL2, ZDBF2, IGF1R, GRB10, MEST, SNU13, ERLIN2, PEG10, FAM50B, MCTS2, NDN, DIRAS3, RB1, GET1

Column: 13148_2019_649_MOESM2_ESM.xlsx-BWS10_hyper-Genename
Caption: All significant DMPs per patient are listed in Additional file **2**  Table S1. Significant hypermethylated DMPs per patient. (XLSX 3887 kb)
Genes (348): SLC16A8, MIDEAS, SCN11A, ULK4, METRNL, MAP1S, RAVER1, GUCY2D, RIN3, RING1, CTAGE1, CTNND2, DNAJA2, SYDE1, SLC27A1, PSORS1C1, METAP2, ZFP41, ARHGEF16, EIF1, UNC45A, MACROD1, TOP6BL, RECQL5, ENDOG, HSD17B7, RAPGEF5, TFCP2, APC2, PFKFB3, AP3B1, MAPRE1, JAZF1, RGS16, LY9, KCNJ5, DAP, ENPEP, MAN1A2, LNX1, IL12B, PNPO, DNMBP, MAN1C1, CAPZB, BUB1B, ALOX5, NOD1, SETD9, ADGRA3, RARS1, ZBTB39, PPP1R10, DYNC2I1, ZBTB48, HOXA7, CCM2L, SBF2, COL1A2, ZDHHC11, FLRT2, ADAMTS16, BBS5, RFT1, DENND1A, PRKCG, PDSS2, SCCPDH, MPHOSPH6, ECRG4, KLKB1, ZNF148, TENM2, PDE7B, PHLDB3, ATP6V0A2, HOXA9, UVRAG, FAM131C, ETV6, MCM2, SPEF1, CYTH3, IL12A, NCOA2, ZNF703, ADGRB1, ADGRA1, GFRA3, MBTPS1, HMX2, GP5, KMO, LRRC14, RBM42, SLC6A17, FIS1, TMEM268, SH3RF1, KLHL24, ZNF423, GRID1, TRMT61A, ZNF670, ANGPT1, GREM2, SCFD2, GABRA4, ACMSD, ADAMTS17, THSD4, CARS2, CRISPLD2, NDUFS4, RCBTB1, DIP2C, SYT11, RADIL, OXT, IL17F, TAF8, MACC1, SRP68, MAST1, ZMIZ1, ZNF70, MTSS1, TVP23A, PARD3, RCSD1, PNOC, ADGRD1, RNF217, RFX1, TTYH3, ZBTB17, GADL1, P2RX4, CZIB, CNOT6, ANKRD46, MOB3C, D2HGDH, ATG9B, ZNF615, FBRSL1, HEXIM1, B4GALNT1, ATN1, CCDC177, MTA1, C4orf51, CBFA2T3, MRPS15, MC3R, KSR2, ASCC3, HDAC4, C1orf159, SHANK2, ASPSCR1, SSC5D, IL17RD, ANKRD35, TTC7A, KRTAP6-3, ARID3B, INPP5A, FBN2, CTSS, SLCO5A1, TP53AIP1, NFKBIE, AHRR, PPP1R3E, RPL37A, ABI3BP, PIP4K2A, VTI1A, UQCRC1, EFCAB5, FOXJ3, DPYSL5, ZDHHC23, PARP14, UQCC4, RUBCNL, PIEZO1, SLC66A3, ESPNL, MCC, GAK, NRTN, TAT, MYL2, GCHFR, GLI2, NUCLEOLIN, MC1R, DOCK10, CLASP2, CACNA1B, UIMC1, JARID2, ATP6V0E1, ESPN, BPIFC, PTPN21, ACAT1, PTDSS2, DOCK4, NUMA1, CYYR1, ELOVL2, MYH10, PP2D1, XKR6, KIF20B, RAD54L2, LIAT1, OR9Q1, ZNF433, TXK, FBN1, DNAH10, CRYL1, NR2C2, DDOST, PISD, ANKRD10, SCAP, DCUN1D5, PRKCA, ACADL, CIAO3, LYPLA1, DNAH2, LCT, GALNT10, SYCE3, HUS1, CAND1, KCNH8, ETS1, LMF1, MCAM, MXD4, CUX2, NADK, PNMT, GRTP1, IL17C, RALGPS2, ECHDC3, MRPL1, YEATS4, MAP2K4, GRAMD4, HLA-DPA1, CAMSAP1, TBC1D19, FCRL3, SYNGAP1, ACOT7, ENC1, HLA-DRA, ZNF25, THUMPD1, ADCY9, SLC43A2, APBA3, HTR1D, PITPNM2, AFG1L, PRRC2A, SLC25A1, PTPRE, ZNF654, GOLGA3, SNTG2, MRPL15, NCAPD3, RPP40, H3C6, ASCC2, FGF14, WNT11, GALNT9, STK32C, NCKAP1L, PRM2, FAM53B, NUCB1, HSPH1, ZNF346, CSNK1G2, LIN9, ATP10A, ANKFY1, CNDP2, NOX3, SEPTIN1, FAM43B, ZC3H4, SPINK2, TBC1D8, UACA, USF3, ALK, CMTM2, TAS2R60, VIM, MEGF6, PXDN, GJC2, CCK, ZFPM1, SP2, UTS2R, CAMSAP2, LARS2, STC2, IL10RB, TRRAP, ELFN1, TMEM132D, HEBP2, TOP1MT, MYEOV, ASAP1, TRAP1, CPSF6, FOXK1, TRIM15, TIPE3, ATP5ME, ELL2, SLC9C2, MRTFB, AMN, ZSCAN10, ZNF559, TRIT1, HDAC2, TMA16, EBF2, PANK4, CGRRF1

Column: 13148_2019_649_MOESM2_ESM.xlsx-BWS11_hyper-Genename
Caption: All significant DMPs per patient are listed in Additional file **2**  Table S1. Significant hypermethylated DMPs per patient. (XLSX 3887 kb)
Genes (253): SVIL, TMEM63A, ADARB2, GAK, ADAMTS16, ITPR2, MRM1, TSC22D1, MDH1, RMI1, CAD, ZNHIT3, NUP85, VOPP1, SMARCE1, ATAT1, NRBP2, USH2A, AGGF1, PDE12, LRMDA, CMYA5, COPS3, PROX1, SNRPD3, CMTM2, ZRANB3, TEX9, TTLL8, KIFC1, PHF12, JMJD1C, FGFBP2, KIF7, EP400, TRIO, ZFAND6, ATRNL1, PHF20L1, LRP1B, ADAP1, RBM26, THEM5, FGF22, LNPK, PIK3CG, DSCAM, YAE1, PI16, ALG1, MRGPRE, CEP97, STX4, SEMA6A, GPR176, C12orf76, ZAP70, POLR2A, FBRSL1, PANK4, SCFD2, DENND5B, NAA15, NDUFB3, WDR27, PTPRE, NCOA2, MRGBP, CEP72, WDR37, RNF150, C1QTNF2, CSNK2B, HSD17B8, DDX20, ZNF79, ABHD3, NEO1, NKD1, ARL15, NOL10, RPL29, COMMD10, DNAJB6, RNF213, PFN4, PRXL2A, PCGF1, GATC, OSBPL11, GAL3ST4, AVP, DUSP1, KLHL36, C9orf57, ZNF267, MAN1A1, LGALS8, BCL9L, ASB1, RBM14, RPP21, STK17B, CLRN3, SNRNP70, CTR9, GALNT2, PCGF3, MRPL48, ST8SIA2, ADPRHL1, DISP2, RBM33, EGLN1, UBTD2, TMEM86B, PDE7B, NLGN2, CPT2, RAI1, ZSWIM6, PPP4R3A, CARS2, PLEKHM3, GIN1, QNG1, MARCHF3, SRRM2, BSN, TNPO1, TENM2, SPINK13, PAPOLG, HPF1, OXSR1, SAXO6, NUDT21, DEXI, ZNF572, ZNRF1, ATF3, TRIM15, OXCT1, PTTG1IP, RNF220, TRRAP, FNBP1, PTDSS2, NSMCE2, PROSER2, TRPS1, PHLPP2, PPFIA4, ITPKB, FITM1, ANKRD33B, KIRREL1, KCMF1, AHRR, AAK1, CKS2, BASP1, OGFR, ZNRF2, CCR7, RAD21, TOP1MT, IQGAP1, CCND2, NEMF, TCF7L1, ANKRD10, KASH5, DMC1, CARD11, TNXB, KIF3A, OR9A2, IGF2R, PRELID3B, UBAP2L, CCDC102A, VPS52, FBRS, PLEKHH2, EML6, RNF152, RDH11, SETD9, RSAD2, USP7, CCDC177, DSCAML1, ZBTB6, HPS6, ALKBH8, STK24, ZBTB38, ZNF598, FAM50B, HDC, PPM1H, ATP6V1A, GNG7, ZNF292, SLC6A19, SH3TC1, RUBCNL, PIEZO1, CCNB1, POLR3C, LCN8, ZBTB5, NAPG, SNTG2, EXOC3L4, LAMP1, DOK2, LRP5, SLC71A1, MUL1, MAST3, ING5, TG, CD69, CYTH3, DYNC2I1, GNA11, BRI3BP, MRPL15, EDEM3, RNF169, GAN, VWA3B, NEURL1, TYK2, FGD5, CCDC85C, ETV6, NADSYN1, RTP4, CCDC88C, ISY1, EOGT, EXOC2, MFAP3L, MGMT, SRCAP, ZNF800, PRMT8, ABHD16A, CLEC16A, HOXA4

Column: 13148_2019_649_MOESM2_ESM.xlsx-BWS12_hyper-Genename
Caption: All significant DMPs per patient are listed in Additional file **2**  Table S1. Significant hypermethylated DMPs per patient. (XLSX 3887 kb)
Genes (82): EIPR1, GP9, IGF1R, GPR137B, SRD5A3, MRPS14, LACTB2, TCF7L1, CNOT8, LLPH, GLUD1, PSD2, TSNARE1, NAMPT, SEPHS2, PRRC1, KDM6B, CCNA2, PHRF1, ADAMTS16, TCERG1L, ZNF215, COTL1, SFRP4, GALNS, SPARC, NKTR, ZFP1, CIITA, CDK5R1, TRIM71, ODF4, LRRIQ4, TMEM223, AGPAT3, HUS1, MYH10, HCN1, NAT8, CSE1L, PRICKLE1, MAP2K4, ZNF277, ZNF236, BMP8A, SLC6A7, TRPM1, CPNE5, TBC1D24, MAP2K7, HECW1, TAPT1, CERK, ARFGEF1, GPR153, FUCA1, DNAJC1, TCF23, TDRD7, INTS1, C2orf76, THG1L, CASD1, PCGF3, DLGAP2, CCL2, ZFP41, CCDC51, CFAP70, SKAP2, MBD5, SORL1, MAN1C1, LHFPL2, PIEZO1, ADCY6, ZNF14, PRKCZ, SPDL1, CGNL1, KSR1, MIMS2

Column: 13148_2019_649_MOESM2_ESM.xlsx-BWS15_hyper-Genename
Caption: All significant DMPs per patient are listed in Additional file **2**  Table S1. Significant hypermethylated DMPs per patient. (XLSX 3887 kb)
Genes (115): CCDC92, MORN1, EIF4A3, TMX4, TONSL, NANP, MMP17, ZNF264, TMEM101, MLYCD, MALSU1, SEC31B, TEFM, B4GALNT3, NDUFS8, FAHD2A, DIP2C, JARID2, MEX3B, HNRNPH1, INSIG2, MSANTD1, TMEM240, LMF1, MACROD1, ING5, NALF1, SH3BP2, HMX3, DNAI2, TUG1, KIDINS220, SPRED1, MYH10, TRAP1, ANKRD13A, ERRFI1, RNF2, EXOC4, ZNF70, TRERF1, GFUS, HOXD10, USP30, EFNB2, MTA1, AKAP8L, DUSP11, HACD2, CHCHD1, FN3KRP, TRAPPC14, SKIC2, SLC43A2, MIA3, HSPG2, TBCD, NME6, KIRREL1, DHRS13, LYG2, COX5A, RIMOC1, SUPV3L1, TEAD1, ANO9, LMTK1, SFT2D3, ZSWIM6, SSR1, GNPTG, MFAP3L, SYNE3, CCDC85B, TRIM15, ARHGEF10, UNC79, ZNF485, SYNGAP1, WDR53, MRPS9, ZSWIM8, ETV7, OGFR, CAVIN4, CDON, HS3ST3A1, COL4A2, TCAF1, ZMYM1, THRSP, SMG9, CRABP2, SIN3B, SETD7, PGF, ZNF354C, ELL2, SNTG2, PRDM13, SRSF6, SCRG1, KLHL38, GAREM1, TCAP, PCSK5, ZSCAN10, EBF2, CHD9, OR1N1, RASA3, INPP5A, DDX31, FHOD3, NLGN2

Column: 13148_2019_649_MOESM2_ESM.xlsx-BWS16_hyper-Genename
Caption: All significant DMPs per patient are listed in Additional file **2**  Table S1. Significant hypermethylated DMPs per patient. (XLSX 3887 kb)
Genes (70): BCL9L, ZNF691, RORA, NUGGC, INPP5A, ING5, FOXK1, PIP, H3C6, PLCXD3, HECW1, FBXO36, PCYT2, DCTPP1, WDR45B, IDH2, GPR149, RAB40C, FASN, IGF1R, ARMC1, DNASE1L3, ZNF765, ABCB10, ZBTB7A, OXER1, ARHGEF10, PLCB3, INSM1, KIF7, RHEB, DPPA3, BUD23, UTP3, CBS, TMEM242, FOXP1, SLC35D1, GSR, TG, DAB2, ADAP1, PLXND1, SLC7A1, RBM27, HECTD4, CCDC40, MGMT, ZSCAN25, PEX5L, NUFIP2, MRPS10, CAMTA1, ZDHHC8, SGMS1, RADIL, QTRT1, FBXO30, LONP1, CNOT12, PCNT, HMGN4, NRROS, DNAH17, SCAND3, DNAI2, SH3BP4, TLR9, GAK, CABLES2

Column: 13148_2019_649_MOESM2_ESM.xlsx-BWS17_hyper-Genename
Caption: All significant DMPs per patient are listed in Additional file **2**  Table S1. Significant hypermethylated DMPs per patient. (XLSX 3887 kb)
Genes (84): UBR4, UBXN2A, TNXB, DOCK6, PISD, PDE7B, INSM1, CA14, WDR37, C1orf53, LRP1, STARD10, STK32B, HSPB7, SLC25A16, TRIM26, COQ7, TRAF2, PDE3A, GCFC2, KCNT1, AIMP2, THRAP3, PSPN, UNC13A, SHANK1, SCAND3, CYP7B1, TASOR2, GSR, NSMCE1, PINK1, NXPH1, POLR1A, UST, DDX41, ZC3H3, ZNF114, YAF2, BAHCC1, BAIAP3, TBC1D22A, STK38, DMRT3, NOTCH4, LONP2, TLL2, ECH1, SART3, KLHL24, ABHD10, VAMP3, PLCB3, ETV6, MGMT, HYLS1, BICRA, WNT5A, FAM8A1, RABEPK, LSM10, PCGF3, CETN1, ASPG, NR1H2, DDX23, GALNT9, HOXB3, RBM27, KIAA1586, SIPA1L3, MYC, ADNP2, PHF12, GPT, TRAK1, FAM193A, F2, SYNGAP1, RIMS1, KSR2, PEX12, PACSIN1, ATOH8

Column: 13148_2019_649_MOESM2_ESM.xlsx-BWS18_hyper-Genename
Caption: All significant DMPs per patient are listed in Additional file **2**  Table S1. Significant hypermethylated DMPs per patient. (XLSX 3887 kb)
Genes (81): ZNF574, CRYGN, KLHL6, KRI1, TENM2, MTNR1B, RAB36, TRIM31, AGRN, BTBD17, NOL10, NUP85, MED16, CD72, TASOR2, ERAL1, KHSRP, WDR11, PEAK3, LATS2, LONP1, RP1L1, H4C4, UST, CEP72, SPATA2L, SLC34A2, THBS2, SP7, TAF4, SETD7, SHANK1, TNRC18, APOBEC2, PPP4R2, CCDC40, THRAP3, WSCD1, SLX9, NPAS1, LAMTOR5, ADCY3, RHOT2, PEBP4, TMEM131, GAK, SULT1C3, EDIL3, RLBP1, TRAK1, DPYSL2, PDE7B, ABCB10, OXCT1, CYP1B1, CLDN11, CUX2, CDH23, SCAND3, PTGER2, FAM53A, ZBTB5, NTN4, ZNF215, ZIK1, FOXI2, GOLGA3, SLC10A7, KHDC3L, ARF4, COX7A1, M1AP, STK32C, STX8, HCN4, TERB1, FTO, CYP7B1, TRIM15, RBM27, LRRK1

Column: 13148_2019_649_MOESM2_ESM.xlsx-BWS19_hyper-Genename
Caption: All significant DMPs per patient are listed in Additional file **2**  Table S1. Significant hypermethylated DMPs per patient. (XLSX 3887 kb)
Genes (88): ADAP1, HDAC4, AREL1, UNKL, MDC1, MTMR10, NEDD9, WNK4, OXGR1, DAW1, DUOXA2, MICALL2, FBRSL1, RER1, ZNF614, EN2, CHD6, CLNK, GNPDA1, IGLON5, FAR1, SVIP, DNAJC5B, SEPTIN11, PEX14, ZAR1, FASN, WDPCP, LSM14B, LMO4, NEXN, NR1H2, NKX2-6, DFFB, ATG5, INPP5B, HIC1, TBKBP1, GALR1, MREG, ZBTB48, PHRF1, LONP1, PPP6R2, CALCB, TNRC6A, FBN3, CCDC30, RNASEH1, FBXL4, NCOA2, NEK5, A2ML1, COL16A1, KCNG2, NRROS, DDC, GNA12, MED28, LAMB1, TMEM26, ATP4B, FOXK2, SYNGAP1, RASGEF1B, USP42, IMMP1L, COL17A1, KCNB2, RBM27, SPEN, ADCY9, RASA3, MCF2L2, STOX2, USP47, INPP5A, KLHL20, LMTK1, SUPT4H1, ARHGAP10, TRIP12, MYT1L, METTL24, EXOC2, DEGS2, EPHB1, KDM4B

Column: 13148_2019_649_MOESM2_ESM.xlsx-BWS20_hyper-Genename
Caption: All significant DMPs per patient are listed in Additional file **2**  Table S1. Significant hypermethylated DMPs per patient. (XLSX 3887 kb)
Genes (68): USP42, ZNRF2, PRSS54, CDH23, DSCAML1, LRRK1, ADCK5, EEF2, ADAP1, ZNF517, HS3ST3A1, DNAJB6, TBXT, ERICH1, APOBEC3G, LMF1, CYP2U1, GPR160, CENPV, GSAP, CCDC83, CAPZB, HSD17B8, ZFAND2A, GLI2, PHLPP2, DHX37, LDLRAD3, KRT7, HDAC4, C1orf159, SGSH, PLSCR1, ST6GALNAC6, EPHB3, SKIC2, HS3ST3B1, ALKBH4, CLYBL, ST8SIA1, LRBA, GPT, TLCD4, HLCS, GNG7, MYO7B, AICDA, GDNF, GAK, SKI, ZFPM1, MPC1, SFRP4, LRRC56, TCERG1L, RAB32, TRIM65, MROH2B, OXGR1, BASP1, ZNF599, FBXL20, ADGRD1, PLEKHH3, HES5, ARHGAP15, SPEN, DCPH1

Column: 13148_2019_649_MOESM2_ESM.xlsx-BWS21_hyper-Genename
Caption: All significant DMPs per patient are listed in Additional file **2**  Table S1. Significant hypermethylated DMPs per patient. (XLSX 3887 kb)
Genes (84): MYO10, KNDC1, FAM216B, CYP27A1, DNAH10, CHRNA6, OR2A12, ARL5C, CYP1B1, RBM11, PRLR, AHRR, BLOC1S4, TOGARAM2, GDNF, QNG1, MDN1, UNK, ESYT1, RNF181, TM7SF3, LPCAT1, QSOX2, DSCAM, PISD, WDR37, KSR2, TJP3, RAVER2, SLC38A9, DNAH7, MAP3K5, PPFIA4, CTPS1, AFG2A, CAMK1G, BRSK2, ZSWIM6, TIPARP, ATP10A, GDF10, OXGR1, TRAM1, IGSF21, SLC5A11, BUD23, GABRR1, PINK1, SCAND3, MAN1C1, OPRM1, SPATA2L, METTL21C, ADAMTS15, ANKRD33B, ZNRF2, HMX3, SNTG2, TBC1D5, CD6, SEMA6B, TADA2B, GIPC3, CCDC6, ANGEL2, SNX29, BST1, BTBD16, ZNF519, PCSK5, DNAJC10, PLPBP, IFT172, PLSCR1, STRN, ATP1B2, AJAP1, GBF1, DDX21, LAPTM4B, CDC42BPB, CCDC181, FBRSL1, HERC2

Column: 13148_2019_649_MOESM2_ESM.xlsx-BWS22_hyper-Genename
Caption: All significant DMPs per patient are listed in Additional file **2**  Table S1. Significant hypermethylated DMPs per patient. (XLSX 3887 kb)
Genes (296): CNEP1R1, SPG7, RBFA, LATS1, IL20RA, PTPRG, ZNF215, SNX29, FAT1, TEX12, JAKMIP3, ROBO3, YARS2, SHISA7, KIAA1549L, KCNT1, DNAJB6, CELSR1, MYO7B, SORCS2, ICAM5, ZMIZ1, PSORS1C1, URAD, CHRM5, MCC, SLC6A1, PRRC2A, NELFA, ERMAP, SRRM2, MAJIN, DAP, ROPN1L, ZNF691, KCTD13, CENPK, IGF2R, INTS10, LMF1, PPP1R14C, PCSK4, PDGFRB, ARID3A, PRTFDC1, NAP1L4, YEATS4, SCIMP, CELSR2, KPTN, MMP7, SOHLH2, PLVAP, SLC43A2, PRKCZ, RBM14, GPR160, CCL17, MAML3, CLINT1, GTPBP4, PSPN, UBAP2L, AFG1L, DZIP1L, CDH2, E2F3, GMDS, FBXO34, LRIG2, USP24, PPP1R15A, FOXK1, PDZRN3, POLM, YAE1, DDX56, TRABD, SORBS2, NDUFAB1, WSCD1, ATP1A4, SERPINA3, TMEM232, CDC6, PARP15, SGIP1, OIT3, IRAG2, RAB4A, PRR23B, CTXN2, GAK, KIF5A, MED27, TSBP1, THRSP, PBRM1, DOCK2, MAP3K9, PRKCA, SNX25, CCDC141, GP9, NAV3, PPP4R3A, MTHFD1L, VGLL4, B4GALNT4, PITPNM2, UBE3C, PREP, TIMELESS, RBM25, DIP2C, SEMA6A, EGFL8, RORA, F3, TBCD, SEC16A, RSAD1, INPP5A, FABP9, PTDSS2, GRK5, IDE, SFXN5, ZNF22, GXYLT2, MIA3, CLPTM1L, BPIFB1, RBFOX3, DGKE, IGHMBP2, TAF11, MYLK4, S100A2, GATA2, SLC38A9, ENAM, DNAH10, JAKMIP2, PPP2R1B, MED21, PPP1R10, ZBBX, ERICH3, NUP160, LIMD1, FNIP2, HECTD4, ZNF827, RSPH9, TMC1, PITRM1, STARD3NL, TERF2IP, SDK1, CACNA2D3, ABHD16B, RAPH1, UNKL, KIF26A, ABCA13, GAREM2, TEAD1, POLB, CXCL13, GCSAML, SETD9, SH3GL1, TFAP2E, HDAC4, FZD5, RIMBP2, DYNC2I2, CFAP74, TTLL13, KCNA2, ZKSCAN7, ST13, ANKS1A, APBB1IP, KIFC1, MIPEP, NUMA1, CYTH3, LMTK2, COPRS, MDGA1, XYLT1, ADAP1, MYT1L, FAM50B, PRR16, TTC33, ZNF710, MUC21, BLK, METRNL, DOCK3, WDR86, YPEL2, SYTL2, PNPLA2, HEATR4, MVB12B, SLC36A4, TSPAN5, RMDN2, ACOT4, AACS, BBS2, SSU72, ZIC4, TNIP1, KCNS1, IFFO2, SLC24A5, LMX1A, TLCD3B, LMBR1, GNB1, MPP2, UST, ZNF684, CRCT1, MEGF9, KIF3A, TMEM88, APCDD1L, PIGW, NSMCE2, PTPRE, PLCD3, LRRC59, GRID1, MCM6, TRABD2A, ARF4, CTDSPL2, SETBP1, CNNM1, TRIO, WAC, DNAAF5, RNF10, TNXB, BRD1, CDH1, CCDC127, RUBCNL, IFNG, TMCO6, KIRREL1, SPSB3, CFAP298, MDH1, BTBD3, PAG1, RECQL5, FLT4, GPR45, CCT6B, NADK, NFKBIE, CBFA2T3, CHERP, AIMP2, RAB11B, MGMT, TCAF1, KCNJ6, ABHD5, DOC2A, LMOD3, BASP1, TNRC18, TTLL12, GTF2E2, DEFB136, GRK1, PABPN1, COL14A1, GPC6, JMJD1C, OXTR, NR2E3, CCDC154, GCKR, RNF207, GPR6, TNF, MMP13

Column: 13148_2019_649_MOESM2_ESM.xlsx-BWS23_hyper-Genename
Caption: All significant DMPs per patient are listed in Additional file **2**  Table S1. Significant hypermethylated DMPs per patient. (XLSX 3887 kb)
Genes (81): NSUN4, SARM1, FAM149B1, TBCD, GAK, PRRC2A, TTPA, CCDC185, BATF, NUMA1, SGMS1, SPEN, TRRAP, MMEL1, GOLPH3, LRP1, ZNF264, MGMT, ZSWIM4, AMH, SLC5A11, IGFBP4, KIF5C, GDF9, OCA2, TANC2, SHANK2, IQSEC1, TAF3, DHRS13, MEGF6, ADGRD1, ATP8B1, NPAS4, COL5A1, ARPC1B, NMT1, CXCL13, MLYCD, KLHL33, DIP2C, IL20RA, CDH4, LSM10, SLC43A2, WNT11, DDX51, INPP5A, WDR27, LIN9, WIF1, COL23A1, NEUROD4, SETD7, ZNF558, ZNHIT3, ICE1, MXD4, IGF2R, ANKRD40, PCGF2, CHCHD1, ERC2, PELI2, GCM1, PPP1R16B, RYBP, RHBDF1, GLI2, ASIC2, ACADL, LRRK1, WWOX, TRANK1, CDK5RAP3, ZNF282, RNF2, NDFIP1, PTPRCAP, MDH1, SIPA1L3

Column: 13148_2019_649_MOESM2_ESM.xlsx-BWS2_hyper-Genename
Caption: All significant DMPs per patient are listed in Additional file **2**  Table S1. Significant hypermethylated DMPs per patient. (XLSX 3887 kb)
Genes (166): SLC43A2, EFNA3, LRP5, ATP10B, GATAD1, TRAPPC10, TTYH3, TMEM132D, SLC35F3, TBC1D8, ZNF136, DNAAF5, SMCP, COL28A1, ELOVL5, EFCAB5, TLL2, WRAP73, SDK2, TUBGCP3, DIP2C, COBLL1, DDX51, WDR54, ANKRD11, TBC1D4, C3orf49, KISS1, SPART, JAZF1, POU4F2, USP53, STK39, ADAMTS2, HEBP1, RSPO3, DUSP14, POLR1A, MYOD1, TSPEAR, SPMIP4, NPBWR1, DCP1B, INHBB, ZNF23, CCDC40, RASA3, SLC12A9, SOS2, STX8, ZFPM1, KCNH4, ADAMTS10, INPP5A, SCAND3, SEMA5B, CTTNBP2NL, TMEM42, ZNF598, BCL3, TBCD, NECAB1, ZSCAN1, S100A2, NR2E1, UNK, TRIM27, NELFB, NXN, ARID5B, SETD7, SETD1A, SERGEF, TGM3, KIF21A, RPP40, ZNF417, MRPL3, GMIP, NTN4, FAM161A, PUM2, LDLR, MTSS2, RASD1, RASIP1, ZNF362, MMEL1, IFNGR2, MRC2, VANGL2, SPG7, ITFG1, TK1, ST14, THBS2, PP2D1, VRK1, SPTBN1, GDF2, STOX2, LSM10, HCN2, ADISSP, TMEM45B, PLEKHM3, DHX35, ATG2A, TRERF1, PRXL2C, RNF168, EGFL8, PREP, CRYGA, GFRA3, PLA2G5, SLC25A1, TAS2R60, ASPSCR1, DCK, EIPR1, SIPA1L1, FAM227B, CERS4, PGAP6, ZNF584, CLYBL, SAFB2, NYAP2, VTI1B, TRPM1, TRIO, SFXN5, CYP1A1, RGS6, MAML3, CYBA, SQOR, A2ML1, CLNS1A, CCDC141, DEDD2, AGXT2, TMEM141, CEP72, JAK3, MRGBP, MMP15, ADARB2, PLEKHO2, RICTOR, PDGFRB, KIF5C, GPAT4, ZC3H3, SGIP1, GNG2, B3GNT4, PLXNA1, HSPA12B, MUC2, KLHL10, QSOX2, CAPS2, CYSTM1, NSMCE2

Column: 13148_2019_649_MOESM2_ESM.xlsx-BWS3_hyper-Genename
Caption: All significant DMPs per patient are listed in Additional file **2**  Table S1. Significant hypermethylated DMPs per patient. (XLSX 3887 kb)
Genes (171): ZFYVE28, MAP2K4, MARF1, SLC17A6, QTGAL, HAUS5, CPA2, EP400, CLEC16A, HEXIM2, LYPLA1, GPRC6A, TENM2, MAML3, PINK1, SLC6A3, SLC30A6, PSMC1, KCNK3, ELL, MAPRE1, HSD17B7, H3C6, ADAMTS6, SKI, RPSA2, RNF149, POLR1F, TBKBP1, AHRR, GET4, GJD4, FETUB, SLIT3, UTRN, RNGTT, GALNT10, FBXL19, CYTH3, SGPP1, SFXN1, RASGRF2, MAP2K7, KRTAP19-6, ZBBX, ANKRD33B, ZNRF1, EPHB3, USP42, ZNF486, LYST, RNF126, YY1, CELSR1, INPP5A, VWA8, ALDH7A1, CAMSAP1, CEND1, BRSK2, PRPF3, CDH26, CMPK2, PLPP4, ZZEF1, ZNF433, FBRSL1, C1orf159, STOX2, ITPR2, SNX8, KCTD16, HDAC4, SVIP, SUB1, RAI1, UBE2B, LRP5, ADARB2, MRPS18B, BCL7C, SLC16A8, R3HDM4, H4C9, ANKRD52, BAHCC1, EPB41L5, AASS, PROSER2, LDLRAD3, RGS7, SYNJ2, PTPRG, PUS7, TPP2, DPYS, ASPSCR1, XYLT2, TRPM5, GGT7, TRAF7, PRRC1, VPS4A, CORO6, BEND3, VTI1A, WRAP73, CAPZB, MAP7, TENM4, DEDD2, SH3RF1, KMT5A, CYFIP1, ERC2, MRGBP, MPP2, PIEZO1, SORCS2, TSNARE1, SDK1, WDR27, ADCK5, JAM3, INO80E, GMPR, SPSB1, TBCD, TNRC6A, GTPBP4, EFNB2, WDR91, CEBPG, MRPL44, THRSP, DNAJC5, STAT4, PDK4, ENKUR, MCOLN2, MEST, CEP72, GRTP1, LRRC69, TRIP12, PEBP4, ACAT1, IRS2, SH3RF3, ANKMY2, MTHFD1L, PCSK1, COTL1, PLIN2, TNFRSF1B, RXRA, DERA, TGM3, SAXO1, MMP21, GMDS, SMYD4, OXR1, SHC2, CCDC60, TRIO, PDGFC, GAD1, TNR, KLHL12, RPS6KA2

Column: 13148_2019_649_MOESM2_ESM.xlsx-BWS4_hyper-Genename
Caption: All significant DMPs per patient are listed in Additional file **2**  Table S1. Significant hypermethylated DMPs per patient. (XLSX 3887 kb)
Genes (221): TOMM20L, TOP6BL, TRPC3, SLC25A22, CCDC57, DNAAF5, WASF3, KBTBD2, STRA8, TRPV3, ITPR2, GALNT15, RRM2, OR4C16, TIAM1, GCLM, CDH1, C1orf21, NSUN4, KCNH4, CCDC106, NCAPG2, MRPS18B, VGLL3, PTGER1, C11orf87, NT5C3B, NOTCH4, KLF14, MAML3, EFCAB11, KDM6B, UBXN2A, PDP2, PIP4K2A, PRKCA, PYCR3, SEC31B, TMEM52, NPHP4, KIAA0825, SAMD14, CCDC116, SH3GL2, SLC6A3, RASAL1, LPAR2, TRIM26, RIMKLA, NMRK2, ZMIZ1, CAMTA1, HSP90AB1, GATA5, TNKS, CIB4, E2F3, MPC1, RUNX3, NDNF, TMEM33, THAP4, ZNF703, MBOAT1, CWC27, C5, ZC3H10, PLK2, GABRG3, FAAP20, CHIC2, H2BC11, IQGAP2, SYTL3, HERC1, SHQ1, GLT1D1, LSMEM1, PSMD7, ZBTB17, FGF22, ZNF598, H1-1, BTBD8, HLA-DOA, CHMP4C, TRIM44, ADARB2, MORC1, AASS, TENM4, NPC1, ALK, NEU1, TRIO, CYB5R1, TMIE, MCM2, NR1H2, CIT, PACSIN1, PASK, DNAJA2, NOX3, DIS3L2, ARHGEF16, HOXB3, RBM26, FAHD2A, TRERF1, SLIT3, ATG2B, SCAND3, JAM3, CDC5L, ATP10A, NOS3, MRGBP, KIF26A, ZNF433, CYSTM1, TMEM170A, PIEZO1, CZIB, TSNARE1, RXRA, RAB11B, GPC5, TMEM94, FGD4, HLA-C, CHCHD6, LRFN2, TP73, XKR6, C3, UNC5B, AMOTL2, SLC4A11, NADK, ADAM20, ZNF749, AKR1B1, SLC22A25, AMZ1, CNOT12, PCGF3, ARL10, ZMPSTE24, FAM131C, COL9A3, ITIH3, MAST3, DIPK1C, NEURL1B, PNPLA3, PRSS37, MMP12, KLHL29, TRRAP, LY6G6F, EIF2AK4, CDAN1, SH2D3A, RNF11, ETS1, TAF4B, CENPF, DCC, HCN1, RFLNA, CFAP77, RNF144B, RPS6KL1, EXOC4, PACSIN3, SCIN, GNA11, LSG1, INPP5A, WDR37, HDAC4, IGSF21, ANKRD27, TMCC2, NUDT3, TREH, CPSF1, METRNL, SLC8A1, NDUFAF2, MYH3, STRIP1, GRID2, ZFR2, HAPLN3, KCNA6, XPO6, UBASH3B, ROBO3, CEP72, MYOM3, PRPF19, FUCA2, CLBA1, MCC, DIP2C, ENPP4, ITGB5, C2CD4C, LATS1, NR2C1, ABCC2, CHST11, THRSP, PDK4, ADGRD1, ADRA1D, PCSK5, USP24, SYCP3

Column: 13148_2019_649_MOESM2_ESM.xlsx-BWS5_hyper-Genename
Caption: All significant DMPs per patient are listed in Additional file **2**  Table S1. Significant hypermethylated DMPs per patient. (XLSX 3887 kb)
Genes (422): FGF6, SERTAD1, ZNF410, ARHGEF10, CAMTA1, TMBIM4, NAA50, GRM3, CHMP4C, CGA, POLD3, SCTR, ZNF318, SPARC, TP53AIP1, PITHD1, PDZD8, DPYD, EDIL3, C1orf115, FHOD3, SRRM1, FRMD4A, MAMDC4, CRYL1, UVSSA, LZTFL1, EBF1, SACK1E, PTPDC1, LAPTM4B, RAMP1, CKS2, SLC6A18, TRPV2, KISS1R, CSNK2B, NAT9, BRSK2, RASSF4, NUP210, TRIO, MLLT1, RACK1, CCDC149, HOXB2, KLHL29, GLIS2, PDGFRB, PPP1R13B, DCAF5, AASS, PIP5K1C, LARS2, ZNF433, FGFBP2, SHANK2, GPR176, IMP4, KLHL25, LPCAT1, BIN3, ZNF25, SPC25, JAM3, RPL37, CHSY1, NALF1, UXS1, MRS2, TOP1MT, LY6G6C, BBOX1, KCNK13, CARM1, VARS1, PARVA, TNXB, CPNE3, GMCL1, DNAH10, DGKE, BTBD7, GOT2, GPR160, ZNF684, DIP2C, BAHCC1, PTDSS2, RNASE8, RCSD1, HLA-DPA1, ERICH1, CALHM1, ADGRA1, ZC3H12A, ERGIC1, UCP1, DECR2, PHRF1, YEATS4, BTBD2, TUBGCP6, CTRC, UBQLN3, NPTX2, GOLPH3, POU4F2, WNT1, RBPJL, KRT33A, FAAP20, MYH9, CNNM4, GLYR1, SLC8A2, IPO5, SNX29, B3GLCT, MIOX, ANGPTL5, KIAA0930, YARS2, ZNF267, BBS5, SUPT4H1, SLC35D4, FAM50B, RABIF, PCSK4, TRIM47, PRKCH, SLC38A12, SORCS2, ARID5A, PA2G4, SUSD3, USP47, SPINDOC, BTBD3, THRSP, SDK2, MAPRE1, ZNF442, RAET1G, UBAP2L, FBXL16, SCIN, SBF1, PTGFRN, TMEM184C, ASCC1, CAPN14, TSSC4, C2CD5, SGSH, VPS4A, TTC7B, PLXNC1, FHOD1, MYLK4, MICAL2, LIMD1, SESN2, CBS, KNDC1, PRRC2A, ABHD16A, FETUB, RAF1, DAB1, JARID2, EXTL3, CCDC57, RAB32, TENT5C, ADGRD2, SCN4A, GORASP2, SLC66A3, ETV6, SEC16A, B3GNT7, ELAVL1, MPP2, ELOVL4, GPR180, ERI3, STAG1, PTPN14, GCM1, GDF3, DENND3, FILIP1, KIAA0319L, MACROD1, DYNLT1, PIEZO1, SRM, DOCK5, LATS1, PDK2, POMGNT2, CTSZ, NOTCH3, FFAR1, CERS6, TNS1, SRF, MUC5B, TTLL13, EXOC3L4, KIF1B, CABP4, GTF2H4, JPH3, R3HDM4, SMARCE1, CMIP, TRAP1, C1orf174, SNTG2, KCNK12, TOP6BL, NFKBIE, FAF2, IQCF6, GNPDA1, TJP3, NR2C2, GPRC5B, HSD17B8, RFLNA, PTPN23, TMEM52, BICDL1, MDC1, CIAO3, ARL4D, HOXA7, HCN2, TEAD1, LMF1, GPIHBP1, SGSM3, ADCY2, NEURL1B, SLC12A7, FSCN3, WNT9A, GALNT9, TENT4A, C6orf47, LDAH, ZZZ3, MTCL2, FUCA2, HSPA2, EIPR1, CHRNA10, FAM163A, LRRK1, SDK1, OPLAH, MEGF9, LY6G5C, MGAT4A, SLC9A5, HSPH1, TRERF1, RGS3, GLI2, CMTM2, PLCB3, TIPE3, CSGALNACT2, C4orf50, ZYG11A, FAT3, PRPF8, SNX8, UBL4B, FAM241A, ALDH2, NADK, SPINK8, DAAM1, HDAC4, NSUN4, ATP10A, SUFU, TTYH3, HCN4, SGPP2, ENDOG, KLHL14, STRA8, MANBA, TCF7L1, NKX3-1, ADO, ARID3A, QRICH2, ZNF169, ULK1, SYNGAP1, B3GAT2, NOX3, ZNF831, ATP8B1, DUSP3, PFKP, EFCAB11, NPAS2, NPB, UNC13D, UNC93B1, ZFTRAF1, PRDM6, KDM6B, NYAP2, SND1, CCDC174, GTPBP4, ASCC2, OR4C16, XKR8, RUNX1, RMDN3, CD5L, CPLX1, KSR1, PALS1, DDRGK1, TUBB, PRKCA, ZC3H3, SNW1, DMWD, SP2, ABHD17C, DHODH, EPHA4, SRMS, ACER2, TGM3, KIF21A, NFIX, ADNP2, SH3BP4, TPCN2, CHERP, XKR4, FBRSL1, GEMIN4, ANKRD33B, ZNF787, LIN9, MGMT, OR51M1, SLCO4C1, F12, CREBL2, VRK1, NTM, ERCC6, SCLY, SMCO1, GPT, WNK2, GTF2F2, SGIP1, TSHB, ATP6V0E1, GREM2, TOMM20L, TNFRSF11A, GLDC, ADCK5, MAU2, TARS3, FHAD1, ZNF445, DNALI1, VGLL3, NEU1, RSAD1, CCDC70, DYNC2I2, GCA, SRRM2, GNA12, ASAP1, GAN, INO80D, ATP6V0D1, TBL3, PBX4, GPC6, TNIP1, INPP5A, WDR75, RICTOR, VDAC1, MAN2A2, HIC1, HBG2, TGFBR3, SPATA2L, BRAT1, G0S2, RBM8A, FCER1A, ZFYVE1, PYROXD2, ANKRD11, FGF14, PRKAB1, MYL11, UNC5A, PROX1, SHISA5

Column: 13148_2019_649_MOESM2_ESM.xlsx-BWS6_hyper-Genename
Caption: All significant DMPs per patient are listed in Additional file **2**  Table S1. Significant hypermethylated DMPs per patient. (XLSX 3887 kb)
Genes (113): LINGO3, LRP1, KIF2C, TM9SF3, EMP2, CDH1, ANGEL2, DCBLD2, MAP2K7, CACNA1B, MEGF6, MAPKAPK3, RBM42, GPR176, EXT1, GALK2, GTF2F2, ATP6V0C, VWA8, VARS1, KLHL38, POGLUT3, GLB1L3, RBM33, UTP20, TSPEAR, TRIO, TUBB, RIPOR3, PBK, TMEM132D, TPCN2, ADARB2, PANK4, QSOX2, NES, DDX60L, BMAL2, CLBA1, FOXO1, LAMC1, CCDC154, TIMCC, ZNF579, SETD2, WDR24, LRRC7, ZFP62, RAI1, SERPINB5, AGMO, ATP1B2, ZNF696, CTPS1, CRYBB3, BTNL2, PM20D1, KLHDC4, THAP4, KLF13, ANKRD33B, LEAP2, TRPM1, PCGF3, COL4A2, PIAS1, TAS2R60, KNDC1, WDR37, GFUS, IGSF22, AS3MT, RHBDF1, KSR1, NPY, STK11, PCCB, UXS1, CIMIP2C, WDR77, HS3ST1, COL23A1, FHAD1, LHFPL4, IPO11, TLL1, ARHGEF28, ZNF469, ELAPOR2, SRF, BTC, EXOC4, SFRP2, UVSSA, ATP8B4, POU5F1, SND1, RSPO3, ZNF853, UBE2G1, FDFT1, RFX1, BSN, CCDC83, RNF130, SPOUT1, TNKS, SYT10, QNG1, DKK4, HPX, KCNK9, SHANK2

Column: 13148_2019_649_MOESM2_ESM.xlsx-BWS9_hyper-Genename
Caption: All significant DMPs per patient are listed in Additional file **2**  Table S1. Significant hypermethylated DMPs per patient. (XLSX 3887 kb)
Genes (160): CPNE4, SEC24D, TNRC18, COBLL1, SALL3, RFFL, REV3L, SOCS1, CREB3L3, PROP1, ANKFN1, CPXM2, GRAMD4, WDR37, PDCL3, PAQR4, AIM2, DOCK1, ADGRD1, ZBED8, HERC1, TRRAP, MICALL2, GAK, WDR5, LMTK3, HOXB2, TRPV2, PLCG2, ISG15, TGFBI, KLHL30, PRTN3, RCBTB1, CRIM1, PTPDC1, SLC12A7, PEX39, GK2, SLC15A4, RSL24D1, MRPL1, TUBD1, DAPP1, MYO7B, PDZRN4, MAN2A2, OVOL1, HCN2, OLFM2, TBCD, RNASET2, CRYGN, KLHL36, ARHGEF28, EIF1, NR4A2, FRMD4A, B3GALT1, PANK4, PNMT, CMTM2, CDH15, MYOG, LHFPL2, GNB4, FOXI2, CFAP251, PIK3R2, KCNA1, EPOR, CHST11, DHX37, GORASP2, TNFRSF10C, SMIM21, SAP30, LONP1, APC2, HIBADH, PPP1R15B, CORO7, ZNF318, UGGT2, ABHD16B, LRRC7, ZNF695, DUSP29, SV2C, ARHGAP40, PTPRE, TRIP10, GALNT17, FANCC, GFOD1, MTARC2, MAD2L1, ZC3H18, DAPK1, PRTG, KCTD16, PPM1H, ESD, FAM131C, HECW1, DRC11, KIF26A, SLURP1, GALNT9, ADISSP, CD8A, EIPR1, CCNY, NINL, TAP1, KIF7, DIP2C, FAF2, STX11, CHMP6, LRP1, NPPB, ELOVL2, TAF7, PIEZO1, UBE2F, SLC15A1, HDAC4, FLT3LG, POLH, PIPOX, CAMK2N1, DAAM2, RAPGEF5, SLC25A16, WWC2, LCT, EGR1, PINK1, CLEC16A, CAMTA1, TENT4A, MEGF11, NEU1, SEPTIN11, MTMR9, MYL2, TMEM120B, ABCC12, POLR1A, ZNF492, ERRFI1, ACTN4, DNAH7, RGS7, GRIN2D, ANKRD44, TAF4, C2orf42, RNF149
